Gene lists read by software from the paper's tables and supplementary files (Rummagene). Names were converted to human gene symbols, whatever the organism studied; row order is not kept.

Genes (25): LDB1, KIAA0232, MKX, NUP155, TRIM23, ELAVL3, PHF12, MAP1A, UBR1, SRPRA, CORO1A, TM9SF4, TEK, CELF4, HECTD4, DPYSL2, PPP1R9B, NCOA1, PPP5C, HDLBP, AP2S1, ZMYND8, LRRC4C, EIF3G, VEZF1
Column: jcm-10-05060.nxml--Novel_Gene
Caption: exome sequencing studies and, within them, 30 were considered by the authors “truly novel” (**Table 1**)  The 30 novel genes and their associated functional category according to Satterstrom and colleagues [1]SRPRRORBDPYSL2AP2S1MKXMAP1ACELF4PHF12TM9SF4PRR12LDB1EIF3GKIAA0232VEZF1ZMYND8SATB1RFX3PPP5CTRIM23ELAVL3GRIA2LRRC4CNUP155PPP1R9BHDLBPTAOK1UBR1TEKCORO1AHECTD4NCOA1

Paper: PMC8584959
